Paper: PMC10790131
Source: Rummagene, which extracts columns of genes from supplementary tables. Genes are given as human symbols even where the study used another organism, and not in the table's order.

Column: can-23-0902_supplementary_legends_and_tables_suppsfl-st1-st4.docx-3-HAS
Genes (19): AHSA1, APBB2, CACYBP, CCT4, CCT6A, CCT7, CHCHD2, CKS2, DNAJA1, HSP90AA1, HSP90AB1, HSPD1, HSPE1, PALLD, PGK1, PRDX1, SERPINH1, STIP1, TRAK1

Column: can-23-0902_supplementary_legends_and_tables_suppsfl-st1-st4.docx-3-Set_1
Genes (29): ACTN2, ADAMTS12, ADAMTSL4, AFF2, ANXA1, CBL, CCNJL, CDH4, CHST3, CNNM2, COL4A3, CPA4, CSRP2, DPYSL2, DZIP1, EGFR, FRAS1, GNAO1, KCNQ3, KRT18, NMT2, PAPPA2, PPP2R5D, SIRT3, SOX15, THRB, TNS1, XDH, ZCCHC4

Column: can-23-0902_supplementary_legends_and_tables_suppsfl-st1-st4.docx-3-Set_2
Genes (19): ACTN2, ADAMTS12, ADAMTSL4, AFF2, ANK2, CDH4, COL4A3, CPA4, GNAO1, PAPPA2, PECAM1, S1PR1, SIRT3, SOX15, THRB, TNS1, TSPAN7, XDH, ZCCHC4

Column: can-23-0902_supplementary_legends_and_tables_suppsfl-st1-st4.docx-3-Set_3
Genes (34): AHSA1, APBB2, C1orf21, CACYBP, CCT4, CCT6A, CCT7, CDCA8, CHCHD2, CKS2, DIXDC1, DNAJA1, HMGA1, HSP90AA1, HSP90AB1, HSPD1, HSPE1, HSPG2, HSPH1, ITPR1, MRPL13, MYO5C, PBXIP1, PECAM1, PGK1, PSMD10, RIPK2, SCUBE2, STARD13, STAT6, SYNE1, TACC3, TRAK1, ZFP36L1

Column: can-23-0902_supplementary_legends_and_tables_suppsfl-st1-st4.docx-3-Set_4
Genes (24): ACTN2, ADAMTSL4, AFF2, CBL, CCT7, CDH4, CKS2, CNNM2, DNAJA1, FRAS1, GNAO1, HSP90AA1, HSP90AB1, HSPD1, HSPE1, KCNQ3, PAPPA2, PPP2R5D, SIRT3, STIP1, THRB, TNS1, XDH, ZCCHC4

Column: can-23-0902_supplementary_legends_and_tables_suppsfl-st1-st4.docx-3-Set_5
Genes (12): AFF2, COL4A3, CPA4, CPNE7, FRAS1, KCNQ3, KIT, LGI2, PAPPA2, PECAM1, TNS1, TSPAN7

Column: can-23-0902_supplementary_legends_and_tables_suppsfl-st1-st4.docx-3-Set_6
Genes (7): AFF2, COL4A3, CPA4, FRAS1, KCNQ3, LGI2, PAPPA2

Column: can-23-0902_supplementary_legends_and_tables_suppsfl-st1-st4.docx-3-Set_7
Genes (6): COL4A3, CPA4, FRAS1, KCNQ3, LGI2, PAPPA2

Column: can-23-0902_supplementary_legends_and_tables_suppsfl-st1-st4.docx-3-Set_8
Genes (6): AFF2, COL4A3, CPA4, FRAS1, KCNQ3, PAPPA2
